Gene lists read by software from the paper's tables and supplementary files (Rummagene). Names were converted to human gene symbols, whatever the organism studied; row order is not kept.

Genes (8): ACE2, ADAM17, BMAL1, ESR1, ESR2, GPER1, PER2, TMPRSS2
Column: pone.0270609.s009.doc-0-Gene
Caption: accordingly in E2 treated rats (S3A Fig) at all time points of 24-h cycle (**S2 Table**)  Statistical analysis of gene expression and 17β-estradiol (E2) levels in plasma.To perform Cosinor analysis a cosine curve with a 24-h period was approximated to the time series data of control and E2-exposed rats. Acrophase–time of curve peak from circadian time zero (dark-to-light transition, ZT0), Mesor–average value of fitted curve, Amplitude–value of curve peak relative to the mesor. Mesor and amplitude are given in relative units. Parameters of rhythms were compared when the fitted curve for both groups showed a significant correlation with the experimental data. P–statistical significance of the fitted cosine curve, R–correlation coefficient, ZT–Zeitgeber time. Gray fields indicate significant differences revealed by Cosinor analysis, * implicates the parameter in which two rhythms differed; trends very close to P < 0.05 are written in italics and a smaller font. ↑ - increase, ↓ - decrease.(DOC)  Click here for additional data file

Paper: PMC9239479
